Gene lists read by software from the paper's tables and supplementary files (Rummagene). Names were converted to human gene symbols, whatever the organism studied; row order is not kept.

Genes (5): VSIR, PDCD1LG2, LGALS9, CD274, NECTIN3
Column: Table_1.xlsx-Table_S1-Unnamed_1
Caption: clustering, 29 immune signatures, including immune cell types, functions, and pathways, were utilized ( **Supplementary Table 1**)  Click here for additional data file

Genes (11): ICOSLG, TNFSF9, CD70, TNFSF4, TNFSF8, SLAMF1, TNFSF14, TNFSF18, CD40, CD58, TNFSF15
Column: Table_1.xlsx-Table_S1-Unnamed_2
Caption: clustering, 29 immune signatures, including immune cell types, functions, and pathways, were utilized ( **Supplementary Table 1**)  Click here for additional data file

Genes (10): HVCN1, RALGPS2, CD79A, BANK1, FCRL3, FCRL1, BACH2, BTLA, CD79B, BLK
Column: Table_1.xlsx-Table_S1-Unnamed_3
Caption: clustering, 29 immune signatures, including immune cell types, functions, and pathways, were utilized ( **Supplementary Table 1**)  Click here for additional data file

Genes (259): TNFRSF17, IL21R, CCL4L1, CXCL11, IL17REL, IL20RB, CXCR2, CXCR5, IFNK, CCR10, CCL16, IL36G, IL2RG, IL1R1, IFNA6, CSF1, IL17RD, CCR8, IL2RA, IFNA4, IFNGR2, NOCT, IL1A, CCL19, BMP7, TGFBRAP1, CCL20, CCR2, CCL14, CXCR3, IL10RB, IFNAR1, IL17RC, CCL23, CCR6, IL18R1, TNFSF13B, CCRL2, CSF3R, TNFAIP8, IL6ST, TGFBR2, TGFA, IL37, XCL1, ILF2, CCR9, IL13RA2, CCL5, ILF3, CX3CL1, IL12A, IL36A, IL17C, TNFRSF1B, BMPR1B, TNFRSF10A, TNFSF12-TNFSF13, TNFRSF8, CXCL3, CCR7, IL7, IFNL3, IL20, IFNB1, IL3, IFNA21, IFNA14, IL27, IFNA2, CSF2, IL13, TNFRSF12A, IL21, IL34, IL2RB, BMP2K, IL1RAPL2, IL17B, CCL13, TNFRSF10B, IFNL1, TGFBR3, IL17A, BMPER, TGFB1, IL31RA, IL19, IL4R, IL36B, IFNG, IL1RAPL1, TNFSF14, IL26, CCL15, ILDR2, IL1RN, HACL2, CX3CR1, CCL27, BMP5, IL33R, IFNA13, CXCL17, TNFRSF9, IL3RA, TNFRSF21, ILK, IL18BP, CSF2RA, TGFBR1, EPO, IL10, TGFB1I1, IL6R, CXCL5, CXCR1, BMP6, CXCR6, IFNA17, IFNL2, BMP3, BMP8B, IL5, CXCL10, IL27RA, IL7R, CSF3, IL32, CCR4, TNFSF18, CXCL8, TNFSF8, IL5RA, TPO, TNFSF11, TNFSF12, CCL2, IL17RA, ILKAP, CXCL2, BMP4, TNFAIP3, TNFRSF1A, IL9R, TNFRSF14, CXCR4, IL36RN, CXCL9, TNFRSF25, IL15, CCL18, CCL3L1, IL16, BMP10, TNFRSF18, CXCL12, IL17RE, IFNA5, IL11, TNFRSF13C, TIPE2, TNFSF9, CXCL6, TGFBI, CSF1R, IL36R, ILDR1, IL17F, TNFAIP2, TNFAIP6, IFNGR1, IFNA8, IL12RB2, IL15RA, TNFSF10, IL1R2, CSF2RB, CCL3L3, CCL17, IL13RA1, IL10RA, CCL1, TNFSF4, IFNA16, CCL26, TNFRSF11B, IL25, BMP8A, IL1B, CCL28, IL4, CCL8, TGFB2, IFNW1, CCL22, CCR5, CCL11, TNF, CCR3, IL33, TNFAIP1, CXCL1, IL23R, TNFRSF4, CXCL16, IL31, IFNAR2, IL12RB1, CCL4, IL22RA1, IL23A, BMPR1A, TNFRSF6B, CCL25, CCL3, IL22RA2, IFNLR1, CXCL13, IL11RA, IL17D, TNFRSF10C, IL18, IL6, IL22, IL4I1, IL18RAP, IL24, TNFRSF13B, EPOR, IL20RA, TGFB3, BMP1, TNFSF15, TNFRSF19, XCL2, IFNE, CCL24, TNFSF13, TNFRSF11A, TNFRSF10D, TIPE3, TIPE1, IL2, CCR1, BMPR2, IL38, BMP15, CXCL14, IL1RAP, IL12B, CCL21, IL9, IFNA7, BMP2, IFNA1, CCL7, IFNA10, IL17RB
Column: Table_1.xlsx-Table_S1-Unnamed_4
Caption: clustering, 29 immune signatures, including immune cell types, functions, and pathways, were utilized ( **Supplementary Table 1**)  Click here for additional data file

Genes (47): CD276, VTCN1, HHLA2, PDCD1LG2, CD70, PDCD1, VSIR, CD160, KIR3DL1, TIGIT, TNFRSF14, CTLA4, CD86, NRP1, TNFRSF9, BTLA, TNFRSF8, LGALS9, IDO2, CD40, CD200, TNFSF14, TNFSF15, CD40LG, ADORA2A, CD200R1, TNFRSF18, IDO1, BTNL2, CD274, CD27, LAIR1, HAVCR2, TNFRSF4, CD244, TNFSF4, CD80, TNFRSF25, CD48, LAG3, TNFSF9, TNFSF18, CD44, CD28, ICOSLG, ICOS, TMIGD2
Column: Table_1.xlsx-Table_S1-Unnamed_6
Caption: clustering, 29 immune signatures, including immune cell types, functions, and pathways, were utilized ( **Supplementary Table 1**)  Click here for additional data file

Genes (20): HLA-DPB1, HLA-DQA2, HLA-DRA, HLA-DQB1, HLA-A, HLA-DQA1, HLA-DQB2, HFE, HLA-DOB, HLA-B, HLA-G, HLA-DOA, HLA-F, HLA-DMB, HLA-DRB1, HLA-DRB5, HLA-DPA1, HLA-DMA, HLA-C, HLA-E
Column: Table_1.xlsx-Table_S1-Unnamed_9
Caption: clustering, 29 immune signatures, including immune cell types, functions, and pathways, were utilized ( **Supplementary Table 1**)  Click here for additional data file

Genes (15): TBX21, CD8B, IFNG, GZMB, CXCL9, GNLY, STAT1, IL12B, CXCL13, CD19, CXCL10, IL12A, IRF1, PRF1, CCL5
Column: Table_1.xlsx-Table_S1-Unnamed_11
Caption: clustering, 29 immune signatures, including immune cell types, functions, and pathways, were utilized ( **Supplementary Table 1**)  Click here for additional data file

Genes (9): CYBB, CLEC5A, TM4SF19, LGMN, HS3ST2, GPNMB, FUCA1, CD68, MMP9
Column: Table_1.xlsx-Table_S1-Unnamed_12
Caption: clustering, 29 immune signatures, including immune cell types, functions, and pathways, were utilized ( **Supplementary Table 1**)  Click here for additional data file

Genes (9): KDM6B, HSD17B11, SELL, NLRP12, MEGF9, MNDA, EVI2B, PADI4, TRANK1
Column: Table_1.xlsx-Table_S1-Unnamed_15
Caption: clustering, 29 immune signatures, including immune cell types, functions, and pathways, were utilized ( **Supplementary Table 1**)  Click here for additional data file

Genes (40): LGMN, PLAUR, CXCL9, CD44, TIRAP, IL1RN, SCARB1, PTGES, OAS3, IFIT2, CD14, OAS1, ANXA1, IL33, MX2, CXCL10, RETNLB, IFIT1, PLAT, PPARG, HMOX1, NOX1, PLA2G2D, PLA2G2A, TNFRSF12A, ICAM1, ISG15, OAS2, IFITM3, CCND1, REL, CD276, TLR2, IFIT3, MMP7, MX1, AIM2, BST2, ITGA2, BLNK
Column: Table_1.xlsx-Table_S1-Unnamed_17
Caption: clustering, 29 immune signatures, including immune cell types, functions, and pathways, were utilized ( **Supplementary Table 1**)  Click here for additional data file

Genes (10): CXCR3, IRF8, GZMB, PHEX, PLD4, PTCRA, CLEC4C, IL3RA, IRF7, LILRA4
Column: Table_1.xlsx-Table_S1-Unnamed_18
Caption: clustering, 29 immune signatures, including immune cell types, functions, and pathways, were utilized ( **Supplementary Table 1**)  Click here for additional data file

Genes (10): HAVCR2, CD160, LAG3, CD274, CTLA4, TIGIT, LAIR1, VSIR, CD244, BTLA
Column: Table_1.xlsx-Table_S1-Unnamed_19
Caption: clustering, 29 immune signatures, including immune cell types, functions, and pathways, were utilized ( **Supplementary Table 1**)  Click here for additional data file

Genes (13): CD2, TNFRSF8, TNFRSF4, CD27, CD28, ICOS, CD40LG, TNFRSF18, TNFRSF9, SLAMF1, TNFSF14, CD226, TNFRSF25
Column: Table_1.xlsx-Table_S1-Unnamed_20
Caption: clustering, 29 immune signatures, including immune cell types, functions, and pathways, were utilized ( **Supplementary Table 1**)  Click here for additional data file

Genes (8): IL12RB2, CD38, LTA, IFNG, TBX21, STAT4, CSF2, CTLA4
Column: Table_1.xlsx-Table_S1-Unnamed_23
Caption: clustering, 29 immune signatures, including immune cell types, functions, and pathways, were utilized ( **Supplementary Table 1**)  Click here for additional data file

Genes (6): CXCR6, GATA3, SMAD2, LAIR2, PMCH, IL26
Column: Table_1.xlsx-Table_S1-Unnamed_24
Caption: clustering, 29 immune signatures, including immune cell types, functions, and pathways, were utilized ( **Supplementary Table 1**)  Click here for additional data file

Genes (119): CYBB, IL16, ITGA4, GIMAP7, TARP, KLRD1, NCKAP1L, TRAF3IP3, SH2D1A, CD27, CD3G, CD53, TLR1, IL7R, VAMP5, FYB1, GIMAP6, CCL5, FCRL3, LCP2, GIMAP4, GLYR1, PAG1, CD79A, MZB1, CST7, FCRL5, SLAMF6, CFHR1, TBX21, LPXN, IL2RB, STK10, SASH3, GPR18, PARVG, XCL1, MS4A1, ICOS, GIMAP5, DOK2, PRKCQ, F5, IFFO1, MS4A6A, TBC1D10C, MPEG1, PIK3CD, NLRC3, ARHGAP9, NCF4, SLAMF1, SIT1, LAT, CD40, MAL, MFNG, ARHGAP15, SELPLG, CD52, ITM2C, THEMIS2, IL2RG, TIGIT, CD28, CCR7, SIRPG, CSF2RB, CFH, XCL2, LILRB1, DOCK11, IKZF1, KLRK1, CD3D, KLHL6, EVI2B, CD247, CD38, CLEC2D, HCST, SELL, CD86, PAX5, CD8A, PLAC8, SPNS1, PVRIG, GPSM3, CD6, INPP5D, TNFRSF4, CD2, IL10RA, IRF4, ARHGAP30, RIPOR2, LCK, CD48, PTPRC, DOCK2, LY9, ACAP1, HCLS1, STAT4, CD3E, ITK, GZMK, TCL1A, GPR171, P2RY8, LAX1, ARHGAP25, PTPRCAP, PLEK, CORO1A, CCR2, TRAT1, PRKCB
Column: Table_1.xlsx-Table_S1-Unnamed_25
Caption: clustering, 29 immune signatures, including immune cell types, functions, and pathways, were utilized ( **Supplementary Table 1**)  Click here for additional data file

Genes (70): ACP5, CSF2RB, KSR1, IL1R2, LAX1, NDFIP2, THADA, NFE2L3, SOCS2, IL21R, ADPRH, RRAGB, SLC35F2, CTLA4, CASP1, NFAT5, HSDL2, SSH1, HTATIP2, ZBTB38, PTPRJ, CD274, NAB1, BCL2L1, CCR8, LEPROT, LY75, TNFRSF18, CHST7, ACSL4, CD177, CHST2, LTA, CSF1, TMEM184C, FKBP1A, LIMA1, ZNF282, AHCYL1, NPTN, CTSC, CHRNA6, ADAT2, IL12RB2, TNFRSF4, LAYN, ICOS, TRAF3, HS3ST3B1, ENTPD1, VDR, GRSF1, GCNT1, ANKRD10, LAPTM4B, IL1R1, SSTR3, ERI1, CADM1, JAK1, TMPRSS6, ETV7, RNF145, BATF, TIGIT, TFRC, TMT1A, MAGEH1, IKZF2, NETO2
Column: Table_1.xlsx-Table_S1-Unnamed_26
Caption: clustering, 29 immune signatures, including immune cell types, functions, and pathways, were utilized ( **Supplementary Table 1**)  Click here for additional data file

Genes (10): TNFSF10, DDX4, ISG20, IFIT2, IFIT1, RSAD2, MX2, IFIT3, MX1, IRF7
Column: Table_1.xlsx-Table_S1-Unnamed_27
Caption: clustering, 29 immune signatures, including immune cell types, functions, and pathways, were utilized ( **Supplementary Table 1**)  Click here for additional data file

Genes (69): TCL1A, CXCR5, P2RY10, CD19, CCR6, CCL19, CD48, JCHAIN, CD247, ZAP70, SLAMF6, KLRD1, FASLG, EOMES, LCK, CXCL10, CD3D, TBX21, BTLA, NCR3, FCER2, PAX5, CD1E, CCR7, PDCD1, IFNG, MYL2, GZMB, ITK, CD40LG, LY9, IL17A, NKG7, GBP5, FCRLA, CCL5, XCL2, CRTAM, SLAMF7, TIGIT, ICOS, CD8A, CD79B, BLK, SLAMF1, CD2, CD1B, TNFRSF13B, CCL17, KLRB1, UBASH3A, MS4A1, GZMH, CCR4, CXCL13, CXCR6, MYH7, CD3E, CD27, LTB, SH2D1A, CD3G, GPR174, CXCR3, TRAT1, GNLY, IL21, PPBP, LTA
Column: Table_3.xlsx-Sheet1-74_Hub_genes
Caption: Further, the PPI network revealed interactions among these 74 DEGs ( Figure 7B and **Supplementary Table 3**)  Click here for additional data file

Paper: PMC9878554
